Paper: PMC7578427
Source: Rummagene, which extracts columns of genes from supplementary tables. Genes are given as human symbols even where the study used another organism, and not in the table's order.

Column: Table_1.docx-1-Gene
Caption: system was used to detect the bands. Primary antibodies for immunoblotting are listed in **Supplementary Table 1**  Click here for additional data file
Genes (12): PGAM2 PSMD4 HDAC9 IGSF1 MEOX1 MAP3K6 WWP2 SNTA1 GAPDH TGM2 CFL1 TNFAIP2
